Paper: PMC5677996
Gene lists read by software from the paper's tables and supplementary files (Rummagene). Names were converted to human gene symbols, whatever the organism studied; row order is not kept.

Column: hdy201754x2.xls-SupplTab_S3-Unnamed_7
Caption: Click here for additional data file
Genes (1234): FBXL6 KLHDC8A LRRC8C PAK2 DNAH12 KHNYN ACSS2 MAFB BTF3L4 PANX3 EMILIN1 MDN1 ZRANB2 GEMIN2 TMEM175 IL2RG SFI1 CENPF NPNT ELAC2 IGFALS C18orf32 MTF2 GABRR1 INVS SACS VIT FER1L6 IFT172 NKAIN4 XTBD1 SNX14 NR0B1 SRRT FASTKD5 SLC39A4 TRIM13 LRRC28 ROR1 TRAPPC9 MICAL1 PARP14 PREX1 IRGC CHD9 NWD2 KIAA0753 STRA6 GOT1L1 KDF1 XPC TRIP4 SSTR3 SYNE3 NTM ASAP1 PLPP6 ITIH5 PGC RUBCN CSMD1 RNF128 AGRN HAUS1 SLC4A1 ITPR2 C1QBP EGFL6 TDRD15 CAT CCM2L TMEFF1 TMEM248 AAR2 EPS15L1 TRIM25 TRIP10 CNIH3 ATG4C STAR DRC1 NPHP4 SLITRK4 ASPA USP36 MNAT1 TRAPPC12 PIGC TMEM74 CDC27 IGF2BP1 KAZN EPCIP KPTN CTH CDH5 RASIP1 ANAPC1 WSCD1 SLC12A1 COL6A6 PDZD4 CARNS1 SAMD11 CFTR RPL37A DSCAML1 GLP2R USP2 CASP6 FBLN5 C3 AVIL TRIP13 INTS13 PHF8 ATP6V1C2 TP63 OPRL1 IREB2 MAP3K6 PYGM SYNPR COL4A1 RNF13 CD22 COL11A2 STX4 ARHGEF28 CTDP1 TLDC2 OTUD6B TNFRSF14 SVBP PPARGC1A LRRN2 ZFAT NPPC DSC1 CYP2W1 RPAP3 NAT16 PPIB MDGA2 GEMIN4 PER2 MGAT4A LAMC3 M1AP SNX30 RCOR2 ARMH1 KCNC3 HAL KCNJ4 KCP OGFR PSD4 OPA1 CARMIL3 MTREX NHERF1 EFCAB7 LRRC32 TRIL HTR3B TRPM3 PNPLA1 ACSF2 GRIPAP1 OVGP1 NKTR RPL24 SLC9A8 DYNC2I1 FCGBP SLC37A4 PLEKHG4B RAPGEF6 FAM50A TYR AGMO STAT2 WDFY3 TRHDE SLC24A3 HACL2 RPL22L1 TLX2 MORN5 ATP11B ONECUT1 DPP10 ITIH4 NUBP2 PGM1 RPS10 SH3BP4 GPRC5D FDXACB1 CLEC16A COA4 WDR88 PRKAG2 METTL25 TRMT11 NPR3 RP1L1 FNDC1 INS TM7SF3 RNF39 SMYD4 DCPH1 TOPBP1 PRDM13 ELFN2 MIS18A GRIN3B ALG9 C2CD3 P4HA2 RAB6A FGL1 GLS2 GPR35 CA11 TTN ANKRD34C UMODL1 GZMM EIF4G1 CFAP54 SLC25A45 NR2C2 CCKBR SLC38A12 ATOH8 RNF217 RELA DHRS7 TUBB VAT1 KCND2 FOXR1 ACTR3 UNC79 SLC2A10 C10orf88 PLPP1 GLB1L2 ADAM12 SLCO4A1 NCOA2 CYP27A1 LAMA5 KCNQ1 SUCO LRRC49 TMEM131L DST IGFN1 INSIG2 CDH2 CC2D2B SYNM KCNC4 CSNK1A1 UBXN10 HYOU1 TBX1 NPBWR2 ADAMTS8 ATP9A DGKZ TNS3 SMTNL1 BCAP29 CCT5 MBNL1 ITPKB GRB7 TNR VPS13D GSDME P2RY2 YAF2 MFNG SELENOS SOX8 COL2A1 PLCG1 SGCE EXOC7 F3 PGK1 MPP1 RALGAPB DTNB F2RL2 PROSER2 DCUN1D4 NSA2 EGF SOX21 SLC29A2 TTLL7 CTNNA2 POLQ GPSM2 F8A3 ECEL1 ETS1 COL4A3 IL12RB2 LRIG2 SPNS2 KIF20B IL23R URGCP WRAP73 RBM26 ZBTB49 RBM47 DIO1 AGO2 ALG13 INTS2 TSHB DCLK2 MAN1C1 DOK6 TBX20 MATN1 ADAP2 HELB SLC19A1 GH1 CDKN1C SLC35H1 MAGI2 TSHZ1 DYSF TNS1 SLC35F6 PRDX6 VPS53 POLE CCDC88A CDH6 CFAP74 RBSN PDE9A DOCK7 LRRC24 PRDM10 FNBP1 NHERF2 RIMS1 SLC13A2 TRRAP POLD3 ASIC2 SLC22A17 TRIM35 ATP5MG ADAMTS3 SLC13A3 NR2F2 GRM5 OLFML1 OR52B2 TSPAN2 MED25 CTSZ SYNJ1 PGM2 TMTC1 BLTP3B LGR6 FBXW4 IGF1R MTCL2 CDH8 C5orf15 SLC10A6 APOB PLXND1 ADAMTS7 CDH7 TGFBR3 GRN ABCC4 TLR3 SLC12A2 SLC4A5 CD164 SMC5 GRM7 IGFLR1 OPA3 SLC46A3 ZFYVE28 TGFBRAP1 MTMR4 PRL TAFA1 CD151 ACOT1 RPL3 ZNF420 DCHS2 BRWD3 HERC4 FRRS1 HYLS1 RNF213 GRIK4 AQP11 ERICH2 GOLGA3 FEZ1 SSTR5 JADE1 SVIL TMEM106C PREB CD40LG SOD1 PYROXD1 SPEG BBOF1 MAPKBP1 CDH17 CYB5D2 INPP4B CCN6 SERPING1 XYLB SORCS2 AMPD2 GFI1 INF2 ADAMTSL2 TRIP12 CUX1 SEMA3C NCOA4 TSPAN19 CCDC50 CARD10 UBE2F DPH1 SSTR1 PARG CTSG ETAA1 FSTL4 LIG3 FBXO47 HAAO NOPCHAP1 MEI1 BTG3 IGFBP3 SERPINB1 GIN1 ADORA1 JAK1 CENATAC CFAP69 CAST WWC1 TMEM181 CD109 TMEM236 FARP1 TPGS2 WDR64 SOX11 CCDC69 FBRS PLXNA3 MELTF ENDOD1 FOXN4 MTRR PIPOX UNC13D TCAF1 PLXNA4 MAN1A1 SCG3 TOLLIP GALNT8 MYOD1 MOSPD2 GLDN DISP3 SLC35E1 RNASEH2A DONSON SLC23A1 CDH10 HDAC7 CCDC186 PAXBP1 MNMIP1 PCNX4 TTPA HBZ VRK2 KCNH6 PPP4R2 ACSL6 UNC5C RPL10 ARFGEF2 SRP72 PTCD1 NLGN1 AFDN WDR59 YTHDF1 TM6SF2 SLC9A1 LTN1 MPHOSPH6 CCDC13 P3H2 FASN PIK3CG ADPGK TENM2 ITPR3 ADCY9 NANOS1 CHRNA10 PCBP3 FAM171B CLCN3 LSM6 KBTBD13 CYP19A1 TSHR FILIP1L ASAP2 S1PR1 TNN ZNF335 LGALS3BP NELL1 LRRC15 GTF3C6 TM7SF2 SLC1A7 ASPG GLG1 FASLG NCCRP1 SGCG TTC39C MGAT2 STAU2 OSBPL7 PSMA3 NTRK3 NETO1 SLC6A18 SLC35B1 TCF4 FBXO15 CAMKK1 PGBD4 FBXL18 VASP JUN CDK6 NAPSA SOX3 PTPRM CACNA1F SYT3 ADGRF5 TMEM245 SPEN PAXIP1 TET2 ANO6 ORC1 KIAA0825 SLC2A2 CPT1A ADCY6 SMC6 MECOM UTP14A EEF1G BAIAP2L2 CHD7 MRPL35 ANAPC2 ATRNL1 SDHAF3 DIDO1 PHAX PLEK DPP8 CACNA1D DENND5B MYG1 SYNGAP1 DOC2B CHRM3 SDK2 DNAI3 AUTS2 GHRHR ABTB3 POF1B SC5D AMD1 ZAN SRSF11 SKOR2 APPL1 UPF1 DROSHA ACAT1 SLC67A1 SLC16A4 ZNF512B NIPSNAP2 THAP12 HPN MAP10 KIF15 G6PD ARHGAP32 KCNK18 ERP27 RPAP1 ARSA CFAP47 SHANK2 TNPO3 BHMT CCR7 FAM184A KCNN2 IGF2BP3 SLC25A29 LINGO3 STYK1 PKNOX2 IQCH GNAT2 ZBED1 CLDN8 CLEC4C CEP192 LHFPL3 EHBP1L1 ABR AP5Z1 DNAJC6 FOCAD CYB561D1 NEURL1 BARHL2 KLHDC10 PIGQ TFAP2A FAM187B VRK1 GMDS PPFIA3 MYH13 CACNA2D2 CELA1 CDCP1 MYOM3 EML1 EPHB3 CD38 STAT6 RPL18A MGAT4B PARP1 DSG2 PPIL1 SOX5 APCS GAMT SEC22C RHO VRTN PFKM VDR ZNF770 MYO7B RAVER2 MCOLN3 KRT18 TMPRSS12 SOX6 PEX2 COX5A B4GALT2 TMEM179 ZNF532 TAOK2 ART5 ELMOD1 CPN2 NPHP3 RFXAP MIS18BP1 ACOT6 DTX2 NME7 ATXN2L SLC35A2 FAM135B CALHM2 RAI1 RTF2 NUP210 SHISA6 APOLD1 PEX10 TRH FANCE CLDN10 ALOXE3 DENND6B TFEC GLDC GAB2 LRP4 WWP2 CDHR2 MAST4 PCID2 GUCY2C PGD NECTIN4 PRRC2C ATG4B DMXL1 RSF1 CHST1 ALDH4A1 COBL SGCD NOP9 UROS NUCB1 CHRNA7 DMRTA2 TRIP11 POU6F1 PBX1 JARID2 HELZ2 STAC3 B4GALT1 LTBP1 DRC11 CHIA FGG LITAF PIGL PATL1 HDAC8 ESR2 LAMB2 UHRF1 ARF5 SLC30A10 COMMD7 CDC37L1 PTPRC HMCN1 LRCH1 SH2D3A IQCK PPFIA1 BRINP3 EHF CARMIL2 USH2A ASTN2 APEH TLR8 CNKSR1 ATMIN ELAVL1 BTBD7 PAX7 IL18RAP ZBTB44 TAF4B MYD88 HSPA8 HACD3 UBA1 ZNF385C TRAF3IP3 EP400 BCL6 INTS6 PHC3 SCFD2 ACTN4 FAM151B RGMA GATA4 GLO1 SOX10 HYKK NXPH4 DYRK4 DYM PAX5 NCOR2 BICD2 ARPP21 CTBS KIF6 R3HCC1 KIAA1217 HYDIN RICTOR GDNF ASTE1 SLC35F2 ANKIB1 RABEP1 SLC22A7 STPG2 ZNF521 AMH WDTC1 SI KCNG3 OPN5 FOXF2 EHMT2 RASGRP4 SLC5A3 MYL1 AMACR HAPLN2 BSN CLIP2 HAUS2 FABP3 ADGRG1 KCND3 TARBP1 EGFR TMEM87A DENND1B PROSER1 BHLHA9 SCARB2 SETD1A FER CTNNBL1 COL15A1 OVOL1 CNKSR2 GUCY1B1 TTC12 CFAP36 BMP3 CCT4 MYSM1 SEL1L3 SHROOM2 RPL15 XXYLT1 XKR6 IL21R CHD2 RCC1L ADGRL4 ZDHHC14 MOGAT2 SRGAP2 USP19 CACNA1S USP1 ZMYM1 ADGRL1 GOLGA7B CSPG4 ZNF668 IGF2R TRDN FOXQ1 ADPRH MGAT5 GALNT7 FAM8A1 SLC25A16 LHB LRGUK COLEC12 SDC4 EVA1C GJD4 ADCY3 CDH24 TH SCN8A WASL TRIM66 ZFAND2A ADORA2B PCF11 OBSCN NRXN2 CDK16 LIAS SAMHD1 ATP6V1A WDR17 NOL4 RPS3A SUMO1 CBR4 CAMSAP3 FEZ2 MAPK14 CYP46A1 DPP3 ECE2 UBN2 CHN1 KRT23 SEMA3B TMEM182 WNT8B CPT2 AP4E1 KCNK15 ENPP4 PIM1 GSS USP20 GLIS2 F2 KISS1R CDH26 EPHA2 PFDN1 GNG10 TENM3 SLC22A13 CCDC57 SLC7A1 CELF4 SIRT5 MUC5AC HYAL2 SSTR2 F5 GAPDH TLR9 BEGAIN PCDH19 FGFR3 METTL15 EMILIN2 GCN1 BAHD1 VMP1 FAR1 SLC39A10 FSHB PHLPP1 RFLNA ALDOB CC2D2A CEP290 RBM15 USP28 USP6NL CDYL2 SPECC1 ARHGEF11 ZZEF1 BORA CCDC33 CRHR2 PRC1 LRRC69 ASZ1 CACNA1G IGFBP1 ANKRD24 RNPC3 SLC35D3 SOX2 DND1 SCUBE3 EXOC2 JAK3 MSTO1 CCR10 TRIOBP BMP6 HEPHL1 MBD4 LAMA3 ATP1A1 GABBR2 PPT1 FSCN1 CDH22 UBA3 KDM8 FOXO3B ERBB4 KNDC1 VDAC1 IGSF10 ANKFN1 DNAAF5 GPHB5 SLC22A16 CPNE9 NOL4L MAF SF1 SLC26A3 UQCC1 BRAT1 NDUFS2 SLC25A39 SLC28A2 SNAPIN DDX59 ERAP1 FBLN2 WNK2 PRX SV2C FANCL ZNFX1 SAE1 WDPCP ANKDD1B DENND2C MAPKAPK2 PCSK1 BLOC1S1 IGF1 TAS1R1 ARMC3 TTLL12 ORAI1 SPG7 KRIT1 SSR1 XYLT1 EPHB1 NTN5 CCDC88C PRLR TMEM50B ORC2 TBC1D32 KLHL17 SORBS1 VCL KNL1 CD53 ITPK1 H1-0 LHX9 TRPM4 APOL4 CCDC85A TEX11 CYP27B1 MACIR PLXNA1 NAA60 NR5A2 YARS2 PLXNA2 CEP68 IGSF5 MPG DSP ATP10D WDR6 GOLGA4 SLC2A5 TERB2 KLHL21 SLC22A2 UVRAG CLOCK SORCS1 MSS51 PATJ SNX29 CLMP ZNF503 FBXO42 CLDN18 DHX58 TRPV1 CLCC1 PRICKLE2 NGFR PRKD3 GNL3 ILDR2 SCUBE2 IFT74 FYN WNT5A RALGPS2 NPAS2 SLC25A22 MTG1 VPS13B DIAPH3 KCNH7 ATP2A3 GREB1L ERC2 CLCF1 MEGF6 CERT1 SLC9A5 KANK3 CSDE1 FANCF SLC66A3 RYR3 COL14A1 TMEM129 RASGRF1 FANCD2 ST6GALNAC2 FAM149B1 ANGPTL7 UBR3 SLC17A6 PDE12 AGXT2 CCDC97 DCAF1 HIVEP2 ATG14 FGFRL1 ANKRD16 CRYM USP25 HAX1 ZNF618 EIPR1 MTUS2 PIEZO2 STEAP2 ETV5 NLRX1 HID1 KDM4C SPA17 ARHGAP42 BACE2 ATP5PO CEP170B CDH11 PHEX CIAO1 GRM4 TVP23B KRT8 RRAGD SBSPON ADAMTS16 SF3B6 TMEM132C NLRC3 SOX4 KLF15 MXRA5 CCDC152 SLC5A7 ABCC3 RAD52 NBEA DRC5 GTPBP8 DDX42 PDE5A DISC1 CLCN2 HTT CHCHD3 ESR1 PRKCZ TNIK SLC38A6 NBEAL1 C1QTNF4 TC2N EML4 DNAI4 MAGI3 DDX18 CABP4 MTM1 PHF21B ZC3H7A THRB FAT3 LHCGR PSMA1 ELANE SCARA3 CIART ECH1 INPP4A CDH4 ARHGEF17
